Paper: PMC3219861
Gene lists read by software from the paper's tables and supplementary files (Rummagene). Names were converted to human gene symbols, whatever the organism studied; row order is not kept.

Column: 13402_2011_Article_43.nxml--Gene; 13402_2011_Article_43.nxml--Unnamed_0
Caption: Also, as shown in Table **2**  Frequencies of alterations (gain, amplification and loss) in low/intermediate-grade and high-grade DCIS and adjacent IDC present in 39 breast tumor samplesLow/intermediate gradeESR1EGFRFGFR1ADAM9IKBKBPRDM14MTDHMYCCCND1EMSYCDH1TRAF4CPDMED1HER2CDC6TOP2AMAPTBIRC5CCNE1AURKA
Genes (21): ESR1, IKBKB, EMSY, FGFR1, ADAM9, CDC6, PRDM14, MED1, MTDH, AURKA, CDH1, CCND1, MYC, TOP2A, BIRC5, CPD, MAPT, TRAF4, ERBB2, CCNE1, EGFR
